Source: Rummagene, which extracts columns of genes from supplementary tables. Genes are given as human symbols even where the study used another organism, and not in the table's order.

Genes (6): CELF1, CELF2, CELF3, CELF4, CELF5, CELF6
Column: v1.xml-Table_1-Family_member

Paper: PMC3650117
